Gene lists read by software from the paper's tables and supplementary files (Rummagene). Names were converted to human gene symbols, whatever the organism studied; row order is not kept.

Genes (1619): MYH10, TEC, GPRC5D, CMC2, TRAPPC9, ITGB1BP1, COBL, KCNK5, VCX, MGST2, AFF2, ADGRF1, GFOD1, STX11, SLC25A26, VAV3, KRT38, SEZ6, SLC14A2, DOCK2, USP8, SELL, E2F7, OR51D1, CX3CL1, ARHGEF4, TBC1D22B, NDUFAF1, C22orf42, SLC44A3, ZFR, KLHL18, LOXHD1, CHST1, AFF3, TMEM63C, GNS, MED30, RALGAPB, ATP6V1E1, TOP6BL, GXYLT2, ITSN2, CRADD, SCD, FGD5, ST3GAL1, ATRN, MAN1C1, RAMAC, GABRR2, ZMIZ2, EPC1, PPM1L, COL23A1, EXTL3, TXN, MATN2, CYB5B, SMIM10L2B, SORT1, NRG2, TECPR2, DNAJC15, MYO5B, SLC44A1, OXER1, MSH2, CLUL1, UGT2B15, DCD, SGMS1, NFIA, ATRX, PRKCE, DGKH, SLC4A8, PLEKHG1, CYTH3, KLF7, SRGAP1, ABL1, OSTF1, JAK1, SIRPG, MSI2, ATP6V1C2, ZNF423, RANBP10, BDKRB1, TMEM231, RFTN2, ABCC5, TCTN1, MAOB, APOF, SERTM1, UPP2, STARD8, TLL2, TNFRSF11A, SPIRE1, TTLL5, FRY, OSBPL6, ODAD2, TBXAS1, RAPGEF5, CDCA7L, TBC1D1, AUTS2, SLC30A4, ARMC2, KCNMB1, SLC25A13, ABCC4, CREB3L2, MAP7D3, GATA3, RAPGEF4, TM2D1, NPVF, RBPMS, NIPAL2, TXLNB, RTN1, IGF1R, NYX, GABBR2, SLMAP, SNX31, C5orf63, FOXE1, PLEKHB1, ZFAND5, PSTPIP2, FAM9B, PTPN22, ARHGEF26, HDAC8, OPN3, CCN6, CABLES1, RNF214, FBXL17, EVA1A, SPIC, COX10, CMYA5, SELENOP, WDFY4, IFT43, GLCE, ARHGAP17, CEACAM1, SH3PXD2A, SMAP2, STK39, PTGR3, IMPACT, SUPT3H, BEND7, DGKG, FABP6, NBAS, CDKL4, TSG101, VWA3B, EPDR1, ELMO1, P2RX7, CYP27A1, MYOF, OR52B2, LMO7, RAB19, TSPAN18, KRT77, RANBP17, MIPEP, MYO3A, NOXRED1, HAT1, DENND2D, ACVR2B, ROR2, CACNB4, POU6F2, OLIG3, SLC15A3, PLCL2, CFAP77, SP3, CSF1, PDE11A, CEMIP2, IFNAR2, NPL, COL13A1, PITPNC1, SCML2, MATCAP2, ENAH, PRKCH, C1QL2, NINJ2, XXYLT1, CLPB, SV2B, HECTD3, FOXO3, METTL16, FAHD2B, ARID1B, LIMD1, MAP2K5, HRG, LPL, TANGO6, TNRC6B, BRDT, IL13RA1, NBPF3, ERC1, SMIM19, TAFA2, TAF3, MYT1L, NKAIN1, PGM5, CUX2, DPY19L3, PRSS54, PRKCB, SP110, WDHD1, SPATS2L, ALDH3A2, HCAR3, SHB, TMEM132E, SLC16A1, ARHGEF11, ABCA13, SGPP2, PDE4D, ERG, DACT1, WDR75, UTRN, PRXL2A, SHROOM4, PELI2, AFAP1L1, PLK1, JMJD1C, ADA2, RNASE3, POPDC3, SMUG1, HTR4, TNN, RFX8, PCNX2, ZNF215, ZBTB16, SAXO6, MYO16, ACSS2, KANK1, ZNF770, HCN4, ABTB2, TNFSF8, MAS1, FAM151B, SLC4A5, EIF3H, C11orf96, ZNF75D, KCNN3, DYSF, DLEC1, TBC1D8, TRH, DNAI1, PRR5L, SLCO2B1, TXNDC8, CRABP1, JADE3, LRRC8D, HTR3A, TRPM3, MRTFA, GRK7, SLC22A15, NRP2, VNN2, ST3GAL3, PPP1R3B, UNC13B, TFCP2, AK5, SLC15A1, F13A1, DNAH3, DYNC1I1, KCNC4, PLGLB2, EXT2, SLC6A20, KLHL13, SERPINB5, RBKS, NUCB2, WDFY2, GLI2, NSMCE4A, RUBCNL, STK3, FGD6, PADI1, GALT, RUNX2, MEI1, KLF5, THBS4, MECOM, MYO1B, WDR25, ADGRV1, CTNNA1, ANKS1A, TTLL11, LSM6, PLEKHA6, ABTB3, NDUFC2, IGF2BP1, HAS2, AOX1, CEACAM5, PSAT1, CIMIP6, PLPP3, ZNF341, CSNK1A1L, AKNAD1, KCNA10, BATF, PBX3, MMP7, PIP4K2A, SLC9A9, FBXO10, APOL3, PPM1H, CHP1, LYRM9, INHBC, PPP1R12B, ST18, ABHD18, XCL2, MAP4K4, RTL5, KIF21B, FAXC, DEPTOR, HDDC2, LRP2, SFTPD, TRAF3IP2, P4HA3, LRRC28, REPS2, MGAT4A, CPN1, SPATA6L, ABCC1, TMEM164, SNRK, TESK2, RAPGEF1, GRIK3, FNDC9, GEMIN8, SHROOM3, CTDSPL, JOSD1, PDSS2, CSRP3, GRIN3A, HAUS6, ZFYVE1, BRD10, RCOR1, COG3, RNF169, BOC, HOXC11, FGF18, OLA1, SLC9A8, GRAMD1B, SOS1, CX3CR1, TGFBI, PTCD2, SMYD3, FIG4, SPRED2, CDH22, EEFSEC, BEND4, STIM1, ELOVL6, ABCA1, PELI1, GNAO1, KIF26B, LIN52, MAP3K8, SMKR1, ALPK2, HEXA, CMIP, ANKRD33B, JAZF1, WWP2, GINS3, TRNT1, ZCCHC10, CCZ1, MAST4, GARIN3, CCL20, TSPAN7, STRA6, SMURF1, CARMIL1, OPHN1, DCAF17, ATP1B4, SOBP, BCAR3, ANKFN1, CPEB4, FRMD4B, GRPR, DIP2B, ZNRF1, PPP1R3G, PLEKHA7, EEIG2, MOGAT2, ESCO1, UGCG, FOXB2, AAGAB, DHRS7B, ABHD3, DDR2, PRDM1, MGLL, PICALM, INO80C, POU4F3, TMEM40, AK4, TTC39A, NR5A2, PTF1A, RABIF, NELFCD, RIMKLB, EPB41L1, STK38L, GCNT2, APBB2, SNX3, CD80, SLC16A14, SH3RF1, SPTY2D1, CLTCL1, MYOD1, WDR48, LRRN1, FMNL2, SUCLG2, ANKRD55, HERC6, LPAR3, FRMD4A, PARG, TMEM125, ZNF343, RASGRP1, SH3RF3, C12orf71, RCL1, FAM169A, RBM39, LRRC74A, FOXP1, TNFAIP8, GLRA2, SPRING1, RCAN2, AMPD3, DNAJC6, ANXA3, NSG1, ANLN, WDSUB1, CA9, SORBS1, SYT9, TBCEL, DIAPH2, CAMKMT, PDE7B, DUSP21, EDARADD, FER1L6, CD101, CCND3, CIITA, ATP6V1G1, KIF5C, PIK3AP1, BEST3, SYNDIG1L, SLC6A1, MTHFS, ITPR1, HEATR5A, PSPC1, PMFBP1, S100G, FAM161A, WWC3, CDHR3, C1orf21, PFKFB3, GLG1, CTXN3, HCLS1, TFCP2L1, CCDC170, COG2, LIMCH1, MAP1LC3B2, DYM, OCLN, MTMR7, SLC4A7, ABCA4, UBE3C, OPTN, ASXL2, PTPRE, NID1, KCNJ2, BRAF, MRPL48, GRM4, SPTBN1, ETV5, CMTM7, M1AP, KLF12, MAP3K4, TLCD4, PATJ, HIVEP2, CYP24A1, TRERF1, TYRO3, RASA2, XRCC5, MFSD2A, TMEM212, TOPAZ1, ARHGEF28, KAT2B, IFT52, RELL1, CCR9, MYLIP, GFI1, KLHL27, SLC4A10, HOXB1, MT3, ATOH7, DAAM1, RBM19, CUL5, TMEM177, HOGA1, PPARGC1B, ACACA, ITGA9, GFM1, ENPP6, PCCA, LMO2, WLS, PCSK5, PALLD, TMTC2, EFHC1, GDPD1, MAP3K9, VSIG10, SLC9A1, NEB, RAB3B, PXDC1, PAQR8, RFC5, TOR1AIP2, MORN5, WNT9B, CERKL, PDE8B, GNAL, CLEC16A, TGFBR3, CYP3A43, BLCAP, RIN3, HRH2, ABHD2, SCNN1G, ASAP1, TET1, NDRG1, TGFBR2, GRIA3, NHLRC1, SLX4IP, COLGALT2, TENM2, FZD7, CNTN2, NGEF, RAD23B, LANCL2, WSCD2, EFNA5, VDR, ACE2, CLEC5A, TMEM131L, KLF13, SYCP2L, SLC25A37, EPM2A, OR4D9, DHX57, KANSL3, DOCK5, TMEM127, STUM, ATP1A4, FHIP1A, ACOT11, F2R, ARL14EPL, TMEM229B, STMN4, AK8, USH1C, ALDH1B1, SPSB1, MFAP3L, CENPN, PPFIBP2, CARTPT, SLC28A3, LRRC4, MICU1, KIF24, SLC39A11, CREB5, CRTAC1, CD38, APCDD1, RRBP1, RASAL2, FGF13, CACNG2, PPP1CC, PAX5, ZNF521, NR3C2, CHGB, GDF3, PAK3, BRPF3, PLAC8, LINGO2, SUMF1, KRT39, USP13, HK2, PDE4DIP, PSEN2, MERTK, GPBP1, NBL1, AASDH, LRRC20, HTR3D, CRACR2A, SYTL2, BSN, SNX30, SLC7A14, COQ7, ACP6, DIRAS2, ANK1, SSR3, PKP2, KIAA1549, AAMDC, RFPL1, MSN, JARID2, FA2H, DPYSL5, ABCB11, ACSF2, SORL1, TSC22D3, KDM1B, PRKAR2A, PPP2R2A, PPCDC, TAB2, ARSG, SND1, SLC22A23, ACTR3C, GMPR, NCF2, DTNB, GPR156, TCEANC2, MAST2, PKD1L1, FAT2, PRDM5, GANC, BCL9, TAMM41, TSPAN15, CRIM1, EFHD1, WEE1, FBXO16, TENM1, EIF4EBP1, CTNNBL1, ANKRD18B, QRSL1, LARP1, CRYM, FBXO36, GALNTL6, CD83, ITSN1, ITGA6, DENND1A, PAG1, GPR176, SH3KBP1, DARS1, CNMD, NOL11, B3GNT5, SPMIP3, ACTL7B, SERPINA12, PUM2, LIX1, C2orf80, PPARG, PLS1, MPC2, ERN1, ARHGAP15, SORD, DENND2C, GALNT15, FAM3B, MBNL2, TRIB1, RAD54L2, ANAPC15, SST, WDFY1, GYPC, FSTL1, SRPK2, MYO7A, TOX, ZBTB7C, ATIC, AUH, CYP17A1, CDH1, CRYL1, CCDC70, STXBP5L, SENP5, TRPC3, METTL8, ZC3H11A, TPD52, IGF2BP3, PRDM10, DHRS7C, CLDN22, RALGPS1, INO80D, CDK14, C6orf163, PEX11A, LARS2, CMTM4, CERS6, CPA6, EFNB1, TMEM154, CDC25C, ANXA4, TMEFF1, NCEH1, SCARA3, RAD51B, FAM168A, SPINK4, PCTP, SLC8A1, NEK6, ARMC9, SNTB2, RNF130, PPP1R36, ARHGAP31, SIMC1, AGTR1, OPRM1, HNF1B, PIK3R5, ARSB, TBC1D19, LCLAT1, ADGRG7, CYBB, CYP26B1, TMEM150C, MESD, PABIR3, AMPH, PRMT8, FHDC1, AGGF1, CPLX2, EPAS1, TSHR, OAS1, HIPK1, EIF4E, DMAC1, RUSC2, DYNLRB2, SGPP1, FRMD3, PHLPP1, CACNA1D, ST14, SHISAL2A, AKT3, ECT2L, EIF4G3, KCNIP1, ANKRD44, SCAI, BTBD9, ABCC2, SCUBE2, GALNT2, ORC6, OTOP1, SIPA1L1, BPI, TTC39C, PTAFR, DUSP7, CELF6, SMARCC1, HHATL, TMEM266, DOCK10, KCNA6, KIF13A, FLRT2, CC2D2A, ARL13A, HABP4, METTL2A, ERCC3, SSPN, DDX6, FRMPD1, MMAA, ETS2, LDB3, PLCL1, CTBP2, ADCY5, COMMD1, ANKS1B, KANK4, NME9, QTRT2, UBASH3A, SUFU, SLC18A2, RIPOR2, CYP7A1, LONRF3, GLIS1, CD44, AVPR1B, JCAD, DRC8, MBOAT1, PLA2G7, CCDC125, RERE, TRPM6, CYP2F1, MAML3, NSDHL, INTS7, TSC22D1, COL6A3, SH3TC2, SMIM2, INSYN2A, CLMP, SERPINB11, PLEKHD1, ALPK1, MCCC1, SH3RF2, RASSF3, SPPL2A, MFHAS1, INPP4A, MYSM1, SCPEP1, ADK, RNF144B, ZBTB33, EBF1, SLC7A1, GCOM1, DYRK1A, CDC45, COL15A1, SPTLC2, BCAS3, MAPRE2, TGDS, ALK, LONRF2, DOCK8, CEP85L, LRPPRC, CDCA7, GNAQ, KSR1, ARHGEF6, SNX29, GNG12, CENPV, SLC32A1, MAML2, STAMBP, NOS1AP, FAM81A, LRGUK, IQCK, YWHAQ, CRCP, CDKL5, LYZL4, ANKRD16, GALNT16, PTK2B, DNAH17, SHQ1, PLCB4, FAM13A, SLC13A2, RPN2, KCNB1, GAB2, PPEF2, PRUNE2, CUX1, SIM2, CDC42EP3, ABRACL, GGTA1, RAB3C, XYLT1, ATP6V1C1, HNRNPCL1, LBH, SLC9A6, BCL2, TOP3B, ATP9B, VWA3A, MANSC4, GDPD2, KCTD15, APOBEC2, PIGC, SRGN, DNAJC5B, PARD3B, TCF20, IQGAP3, ATXN3L, DRAM1, EPHB3, TF, TRIO, INSC, RNASE11, ITM2B, SH2D6, PHLDA1, COL28A1, HKDC1, MMD, ALDH5A1, DOCK9, LRCH1, HMGB1, POC1B, TCF7L1, TJP2, BCL11A, SMARCA2, DIS3L2, IL10RA, SMAD6, CLDN10, ZFHX3, RPAP2, CTSH, HS3ST2, TCF24, TPH1, KIF13B, TG, PTK2, SLC36A3, TMEM72, ELF5, LATS2, BIRC3, SEMA5B, RCAN1, PRKAG2, CAB39L, JAML, ABAT, KIAA1549L, HHLA2, MBOAT2, SCML4, MTR, PLXNC1, CHN2, KLHL6, CDC42SE2, CORO2A, HELZ, FBN2, EXOC6, PCBD2, ODF1, B3GLCT, GKN2, CHST2, NEDD9, SLC35E3, OR10V1, CHST10, MYO5A, SLC23A2, OSBPL10, RNLS, FZD6, CBFA2T2, FGD4, RAB7A, TTC7B, KLHL31, RGS3, SLC5A1, EIF5AL1, CD274, MED27, CNNM1, TRABD2B, PDHA1, ATG7, JAKMIP2, ATP8A1, CD200, PLB1, ESRRB, LYPD6, DSCAML1, NTN1, ELAPOR1, SLC10A1, FNBP4, TXNDC2, TCF7L2, FANCC, PRSS1, DLGAP4, ELF3, FAM234B, FRRS1L, BLOC1S4, GABPB1, MYO18B, ZBTB35, SERINC5, UBE2U, CLPSL1, ZNF438, NT5C3A, TRAK1, LTA4H, BCL2L1, NIBAN1, HS2ST1, ACTR5, DNMBP, KCNMA1, SLC22A16, ZDHHC14, HOPX, TACSTD2, FGF8, RNF220, COL4A6, NAV2, STK24, STON1-GTF2A1L, PDLIM4, PROM1, ALDH8A1, RNGTT, SLC25A52, CA6, ZDHHC9, ACTA1, NPY4R, GJA9, HMGB3, CHST11, TRAF3IP3, PIP5K1B, ASPH, TIMP3, LAMA3, AFAP1, GRK5, TRIM9, DAPK1, TMOD1, XPO6, SEMA4D, PLXNA2, MR1, IQGAP2, GNG4, GLRX5, SFXN1, PODN, RBMS1, JMY, EDDM3A, AMOTL1, CHD7, HIPK2, PRDM14, CILP, ITIH2, DNAJC12, FOXI2, SCN8A, OTOF, MAP7D2, ADAMTS7, TMEM192, TAT, SYNE1, ANKK1, ATXN7L1, CRACDL, SLC26A8, ZNF710, CPM, VWA8, MAP4, CNOT10, CIMIP7, ASTN2, RPGRIP1, GNA12, PIEZO2, PTPRU, GPR34, PAX2, PXYLP1, HERC2, BABAM2, RFX4, CHRM3, SYT13, FARS2, KAT6B, TTC8, CHN1, SV2C, CCL3, FAM114A1, RANBP9, LGALS12, CMTM8, ANO10, CIB4, LRMDA, SUPT20HL2, PLEKHG3, CSGALNACT1, ARHGAP26, ECRG4, ALG6, OPALIN, MTM1, TLR4, SERPINB10, KDM4C, LAMC2, BTN3A2, PIK3CB, PLP1, PKP1, ACTR3, NFE2L3, SAT1, ADAM19, KIAA1958, ELOVL4, PRKCA, AFG1L, DCAF12, SLCO5A1, GDA, CTIF, LRRN2, SIPA1L3, FHIT, PTPDC1, ACKR3, CCNYL1, DISP1, POLA1, PDE9A, CALML3, RHOQ, PSMC1, NDUFAF6, CACHD1, PIK3R3, ANGPT2, TCF4, MAMLD1, NAV1, MYOM1, MYPN, AGT, CHCHD3, ILDR2, CHDH, C13orf42, NUDCD3, GJD4, CATSPERE, ITLN2, SDK1, SAMD4A, PPP1R9A, ING2, ZNF277, QSOX1, BLOC1S5, FRMD5, GRIP1, MICAL1, BASP1, FAM107B, CEP89, GRSF1, TMSB10, CORO2B, HIVEP3, MND1, OSCAR, CTDSPL2, TMEM9, FAN1, CUBN, UBASH3B, RALGPS2, MYB, VXN, GPD2, WFDC1, RYBP, SALL4, DRD5, TBATA, ALPK3, GMDS, TEX2, APP, ZHX2, SLC43A3, RSU1, KBTBD7, GRAMD2B, FOXN4, SAP130, ERI3, OR8D4, ITGB5, ZFP90, FAM90A1, KCNK16, ISCA1, SYNM, ACOT6, ANKRD46, MSRA, GCM1, CNNM2, C1orf116, ULK4, FMNL3, ATP11C, ADGB, ATXN1, ICA1, MTHFD1L, CIMAP2, SLC1A3, PJA1, NECTIN1, CD3D, ZCCHC7, PHOSPHO2-KLHL23, BMERB1, EAPP, STMP1, GALNT14, FBLN5, BBS10, EP300, MCF2, SHC4, TVP23C-CDRT4, CDK5RAP1, ADTRP, SPATA13, FSTL4, DLGAP1, DEUP1, DPYSL2, NANOS1, EHF, NDE1, SOX2, TGIF1, PHACTR2, LHFPL2, PCARE, RPGR, ANXA13, CTPS1, ABLIM1, CCDC171, TMCC3, LSM14A, OSBPL1A, SMIM23, PTPRD, MMP27, EFCAB11, CBX3, FHL2, GNE, ALOX5AP, BCAS4, KIAA0586, ANKRD6, COL4A4, DLEU7, ASPN, KIZ, BHMT2, GALM, LRRC17, ELOVL5, SMO, PRKCQ, GAS7, CAMK2A, RGL1, NKAIN2, SLC47A1, PLEKHM3, TP53INP1, TUBA1A, THADA, PRICKLE2, AP4S1, GSG1L, ST6GALNAC5, RASGRP3, PIGU, KLF17, KHDC1L, TRMT11, PSMA1, SEL1L3, NXPH2, SCN4B, NLN, FNIP2, TRIM72, ANO6, ATG16L1, ATM, ZNF334, TMEM63A, LARP4, PCCB, FBN1, MAPKAP1, LEKR1, LNPK, CNTNAP3, PRELP, FAM120C, OLFML2B, DUSP16, FLVCR1, CCNF, TFDP2, SPIDR, ANTXR1, TNIK, BICDL1, ATG10, DUSP5, XCR1, NAT8, TMEM41A, SLC41A1, RHOBTB2, PYGL, PDE4B, SUSD6, GASK1A, BMAL1, VEPH1, RUNX1, GARNL3, TRANK1, CIMIP1, DYNC2LI1, PLAUR, POFUT3, URGCP-MRPS24, MICAL3, HACE1, RIMS4, NLRC4, USP54, KBTBD12, SHLD1, WIPF3, EXD2, FAM227B, ADD2, FBXW4, ECHDC3, SOX6, PAPSS2, TTC27, IL19, PAFAH2, SIL1, SPATA12, PAQR9, SDK2, DZIP1L, NME6, MSH3, PLCG2, SLCO3A1, SFT2D2, GLIS3, ATF3, DMXL2, SFMBT2, ZNF831, CYB5A, PARP12, PDE8A, BACH2, C17orf67, FYN, AAK1, MINAR1, CHRNB3, DENND2A, PPM1F, ZYG11A, LIMA1, MAP10, RPTOR, MYO1D, ILRUN, LGR4, SEL1L, PTBP3, SSR1, SCRN1, MAP2K1, KRT75, PPFIA1, IL1RN, RDM1, KCNG3, EDN1, PTPN18, ANKH, CDCP1, RIF1, TIAM2, REL, TMEM169, BCL9L, NSMCE2, KCNMB3, ZDHHC3, SHOC1, SH3BP5, TGFA, AP4E1, SCARB2, PIWIL2, VEGFD, SYNE2, USP2, ASB11, REEP1, HEBP2, E2F3, DHRSX, FITM2, EFHC2, SLC35F3, C1orf162, LDLRAD4, SLC24A4, KATNIP, TLE1, FNDC4, OXA1L, CEP63, SLC20A2, NRBF2, ANTXRL, STXBP6, CLDN18, CCDC81
Column: pone.0173723.s006.xlsx-F_AML_A_Granulocyte-Gene
Caption: **S5 Table**  dLOCKs.This file contains ten tables labeled A–J.(XLSX)  Click here for additional data file

Genes (1007): CAMK1D, PHF2, SYN3, VOPP1, CCL19, ATG4A, HCAR2, ANKRD40CL, DNAAF11, TIPRL, CLIC5, HTR3E, TNPO3, MAP7D2, LYRM1, CLDN24, FBXW11, SLC1A2, PKP4, STEAP1B, TMEM156, NNAT, FAM110B, SPTLC1, NUSAP1, DAPK2, PLEKHA7, FUCA2, ATP1A2, DCLK3, KIFBP, SLC22A12, BCAR3, C4orf51, DOP1B, RPP40, ECE1, BTN3A3, ZMYND8, SYN2, CXCR5, DAP, RAB6A, ERCC6L, NF1, SLC26A9, LAMA3, PGPEP1L, GATB, RHEX, HEATR4, KCNQ5, C9orf72, MROH8, PDCD1LG2, KLF5, CDK5RAP2, CYBRD1, DUSP29, GLDC, IFRD1, NBPF9, POLR1E, NUDT16, ELK3, CPB1, RBM25, SERPINB13, C1QL3, MIP, FYCO1, DICER1, TNFSF15, KCNK17, YAP1, DHFR, FBXL13, ERICH6B, ABHD5, ZFAND6, GNPAT, ARSI, C1orf105, SCP2, IFT70A, SACM1L, CCDC146, RHOH, DDO, DRICH1, SERPINE3, SCAMP5, BDH1, WWC1, PIGK, PGM1, CAMK2B, TBXAS1, ACSL5, F2RL1, MKRN1, SPARC, CFAP144, LYST, MYCT1, PRDM11, PDLIM1, MCUR1, PLBD1, MAML3, ZBTB47, LVRN, RTL8B, KLHL2, PPP1R42, EFR3B, VASH2, NRP2, MTCH2, LARS2, RNF20, PCDH19, ZFAND3, STRIP2, KICS2, ESRP1, CEACAM21, TGFB3, ATP1A1, NOS1, PELI1, CCDC177, SIAH2, KIF1B, TACC2, BCL2L15, OTC, PARP6, UBXN2B, INAVA, SMAD5, MYO1E, SLC45A1, ACTR5, NPAS2, XPNPEP1, ELOVL5, HMBOX1, LYPD6B, ADAP2, FAM20B, PIPOX, RAI2, PREP, SLC8A3, C1orf210, THAP12, BTBD8, HSPA6, PKD1L2, FGFBP1, ADORA2B, TMC7, ITGAM, CYP4F12, CACUL1, ZBTB38, CLYBL, TMEM245, MN1, SMIM11, MAP3K15, CCL22, CDKAL1, MPP7, GIGYF2, NREP, BPIFA2, MYOZ1, SAYSD1, LY86, LRTOMT, ZNF449, SLC25A16, GALNT8, WSB1, NHSL1, SNX29, SMCO4, HIP1, BNIP5, DCT, UCHL1, CSRP2, DHX9, NTN4, ADRB3, PIGL, POMT2, IL5RA, CCT4, TLCD4-RWDD3, TDRD12, KCNK3, TNFRSF19, CA12, SMIM8, CRADD, RGN, ADCY10, HIPK2, PANK3, ABI3, STAG1, CSNK2A2, TCL1A, LYRM7, DCPH1, USP47, ZDHHC13, DAB2IP, PAQR5, AMFR, IL36RN, YIPF6, LAPTM4B, SLC16A12, IPCEF1, ALX4, FAM50B, FMOD, AHI1, ERCC6, ADGRG4, CHRNA6, GCLM, PRELID3A, UBAP1, PHF20, NDNF, PROSER2, ZNF510, KLHL23, SP140L, SPMIP2, SERPINH1, WSB2, ITPKB, SLC25A14, FCAMR, RBM20, SGK3, TANGO6, CDYL2, MX2, COL9A2, TLE4, RNASE10, NTPCR, BCOR, RPS6KA2, FAM168B, ST20-MTHFS, C9orf153, SNRPC, ZNF80, ACACB, NAV2, CD2, DTNBP1, QTMAN, EVI5, OMA1, MAST2, NEUROD1, CCN4, DYSF, TTC23, GPLD1, TSPAN5, ERG28, MRPS22, CCKBR, ATP11C, BST1, CAGE1, HENMT1, SNTB1, SLC47A2, SAMD7, FAM227A, IRAG1, CASP8AP2, KIAA1671, RNASE1, ANKRD1, RD3, FUNDC1, OSBPL1A, MGAT5, ACTG2, MCF2L2, HSD11B1, AP3B2, PYCR2, PALM2AKAP2, ENPP5, CRHBP, MAGEF1, GEMIN6, SPTB, TMEM163, WNT2, SLC1A7, ASAP2, SRPRB, SVIL, SOX30, SLC25A12, KPNA7, SBF2, TMPRSS4, ADAMTS1, DMAP1, SELE, DHRS9, RNASEH2B, TDRD1, GDAP2, ATP7B, ATG2B, ZP2, MLANA, ITK, USP35, TM4SF20, TRAPPC12, NKX3-1, PLEKHH2, HIRA, NDEL1, SDR42E1, PLIN2, GCH1, EXT1, VPS41, DISP3, HNRNPR, LIPH, NR2E1, SNX18, CD99L2, DOCK11, TCN1, GPI, PRPF18, SAG, MYH11, BAMBI, POU6F1, TRIM35, NDUFA12, TRIM2, ATP2C2, ZFP64, CYRIB, PPP1R21, SLC1A1, KNG1, DRC1, CCDC71, OSR2, SPRY4, RASSF3, ANKRD36, ACTN1, CD59, DNAH11, ARK2C, NCK2, ACOXL, CENPI, GLDN, PI4K2B, GPR6, TDP1, GJA5, PRSS55, ERLIN1, TMEM14C, PGAP4, TMEM178A, WBP1L, NUP133, SLC7A7, PXDC1, APBB1IP, ENTPD1, LYRM4, FRAS1, CCDC107, MTREX, SERPINA1, SECISBP2L, ZNRF3, C6orf52, DYNC1LI1, POC1A, BIN1, USP31, CCL14, TLK1, DESI2, KCNA2, GOLGA4, FAM186A, SLC24A3, COL2A1, IGFBP2, KCNK15, MOB1B, OTUD1, PCSK1, PCCA, SVEP1, FRMPD3, CACNA1D, NMNAT2, LOXL2, OTULINL, TMEM202, ESR2, PARP16, GM2A, KBTBD6, PTPRJ, SDCCAG8, DOCK9, HECW1, AKAP12, C1QTNF7, CLDN5, ALKBH1, ATXN7L1, ASL, HEG1, MAGEB17, CEP83, PTGFRN, CACNG3, ARHGAP40, TMEM255A, SLC25A13, KIAA2012, FARS2, LARP1B, COLEC12, TMEM252, TLX3, SLCO3A1, SH3PXD2B, OCM, KCTD14, FAM163A, SUSD1, PDGFD, TRAM2, CES1, KCNJ11, ZBED6, MTUS1, FAM219A, RGL1, KLHL42, ZBTB10, DHCR24, SERPINB2, MAMLD1, TNFSF10, SERGEF, RARRES1, CLDN11, ADHFE1, C1QTNF2, NSUN7, ELMOD1, ALG14, SHLD1, PNPLA4, ARHGAP29, SMPD3, GCNT1, MEF2D, ANGPTL2, GARIN1B, SLC22A4, MINDY4, GNA14, CIMAP3, GPSM2, DLGAP1, STAB2, SGK2, ASAH2, SLC46A2, TPD52L1, STOX2, CD276, SLC35E4, ATXN1, KRT74, DOCK1, INIP, MYO10, MXD1, MROH7, ODAD2, BSX, TM2D1, IGFN1, GCNT4, TGM3, POGLUT3, CREG2, LYZL6, FSIP1, RGS8, GFRA3, GPAT2, AIG1, PTGIS, TMEM247, HMGCS2, SMYD1, KRT76, HMGCS1, CACNA1C, EPC2, XXYLT1, MRPS24, RNASE2, OR10A2, MED12L, METAP2, E2F6, CAPZB, VGLL1, MMP20, SHROOM2, OR51E1, MEGF11, CCDC148, PRUNE2, NR5A2, ARHGEF6, CRACD, FER1L5, LPP, TUFT1, GSG1, JAG1, SPATA31G1, ANKRD28, SLC35D4, DRD2, STK32A, ACCSL, INHBE, SGIP1, BMP10, EIF2B3, B3GALT1, PRKCG, EEPD1, SPMAP2L, ECM2, PRAMEF12, OSBPL6, SEMA4F, PLAAT3, MYLK4, SNX10, TLL2, VWA8, ARHGAP36, AFF4, MYO16, BMX, CDC42, SUPT16H, ITIH5, GALK2, SOX14, LHX6, IL22, NHSL2, TEX26, ZC3H12D, RGSL1, DERL1, TRIM55, PDIA5, LCP2, TMEM128, NUBP1, BABAM2, MAST4, TRPM7, DNAAF9, INTS4, HTR3B, POU2F3, GTF2F2, CADM4, ARL17A, LIPC, CEP78, ARHGAP10, TNFAIP6, STX3, SLC13A3, MAN2B2, GPATCH2L, SCG2, SESN1, DGKG, IFT172, LRIG1, NFASC, TENT2, ROR1, GSS, TMEM31, CITED1, ADSS2, HAS3, CFAP418, CAB39, TTLL4, IFT57, PTTG2, SWAP70, TGM4, RHBDD1, PSRC1, CEP350, CDCP2, VSX2, CSPG5, HS6ST2, ASAP1, FEZ1, CASK, CLVS1, SOX13, ABLIM2, SLFNL1, ADAMTS14, LRRC18, PATZ1, C8A, GAB1, CPSF2, UGT2B17, DGKI, TMC2, SMIM20, SLC28A1, ABHD12B, RHOU, TEX35, GPRIN2, C1orf115, STX8, MELK, GPX7, NDRG4, MTUS2, PLAC8L1, HNRNPA2B1, PECR, CCL1, FAM180A, SUB1, VSIG8, CECR2, ABLIM3, SCN11A, MTX3, SFTPA2, GOLM2, LBP, MEP1A, DUOXA2, SPTBN2, FHL1, SLC10A7, SEC63, TIPE3, ERO1B, SHISA3, RAD17, AKR1B10, MCCC2, SLC17A4, CCDC63, ARMC9, CAND2, STK3, TIMP4, GREB1, PATJ, CABYR, DMGDH, SCP2D1, WDR59, LDHAL6A, BRDT, CLASP1, SLA, SMYD3, TMEM11, DPH3, PNMA2, PPP2R2B, PIR, ANKFN1, PPA1, NEU2, LRRC59, HVCN1, POLQ, TMEM86A, SLC16A10, TPMT, EAF1, CSNK2A3, EHD3, RBM24, RTP4, FAM170B, SLC30A6, CAVIN4, ADPRH, MYRIP, KIAA0040, GABRP, TMC1, PCBP3, BORCS5, THBD, ARMC8, GPCPD1, EXD1, FILIP1L, AK6, ZMYM5, FN1, INSYN2B, CYP2A13, CLPSL2, ACTL7A, OLA1, ZNF106, ARHGEF33, ARID5B, PPP1R16B, DLG5, CD34, OLFML3, RHOB, FGFR1, KPNA2, KATNIP, TMEM217, TC2N, FOXP1, DCTN1, CDRT15, WDR47, OR4D6, FOXN3, USP43, MTA3, MAPK1, ANKRD18A, ETV6, DHRS4, SLN, EPSTI1, B4GALT6, CLDN14, FGF1, CLIC6, ZNF618, KIF7, UXS1, REC114, BCAS2, GARIN4, C1QTNF3, CCDC134, MRPL33, AK7, TADA1, TMED3, SPATS2, TNFRSF21, PRKDC, MACROH2A2, TDRD7, PAK1, MFGE8, ACOT12, MAOA, TIMM23B, DDX3X, GDAP1L1, MCOLN2, CCDC158, FBXW8, DCP1A, PPP2R5A, ATF6, CMKLR1, PFN4, CTH, PON1, CD3E, CHD7, NTAQ1, PPIL6, RBFOX2, SAMD15, INTS6L, C9orf57, MPZL3, TM4SF1, CD44, ATF3, CYFIP2, MYLK3, SEZ6L, ADCY8, PLCD1, UMAD1, RABGEF1, DISC1, GREB1L, GPRC5B, POLD3, KANK1, VPS8, PHACTR1, COX7B, TRIM44, STARD7, SLC5A1, NDUFB5, FAM168A, MID1IP1, KATNA1, TBX5, CGNL1, PHF8, FOXO1, GNG2, SARM1, KRTAP1-1, PEBP4, ERH, ZNF407, ABCG1, SUSD4, HOMER2, P2RX3, PDE6A, SH2D4B, MARF1, WDR43, EDN3, CNR1, UAP1, GADD45G, SLC16A6, HAND1, ITPR2, TMEM45A, KCNK12, ANKS6, TEX11, MYH15, CLRN3, HAAO, PGBD5, WWC2, TBC1D5, HDC, NOL10, ANKRD29, TRIM4, MAP3K5, OXNAD1, KLHL32, KATNAL1, SMAD3, IQGAP2, GRHL2, BMPR1A, ADIPOQ, SMIM35, DDX43, A2ML1, NLK, TDRD6, SETBP1, NAAA, ERN2, CCR4, ENPP2, ACTN2, KCNK18, GPM6B, N4BP2, BANF2, RPSA, MCPH1, MASP1, AOAH, ADNP, CINP, SSTR2, VGLL4, ASB9, RIC8B, UTRN, CCRL2, TMIGD3, GRIK4, PIBF1, GUSB, HK1, NOS1AP, TTC27, RAB22A, GRB10, TMEM170A, PBOV1, UNC5CL, RCAN3, PYROXD2, RAB31, MAP3K20, RBSN, KIF3B, TPRKB, FKBP14, FGF13, DPPA3, MLIP, EFCAB3, OGDH, NBAS, CEP164, STX6, ARHGEF3, SLC9A9, APOO, FXN, PCDH8, SPMIP4, SPTSSA, SLC14A2, APLN, ARGFX, ZNF202, TPST1, PBLD, GNRH1, DENND5B, BTLA, CCKAR, FLNB, SEM1, BBS2, PDK3, SHTN1, MMP8, CLCN1, ISLR, ALG1L2, HELB, ME3, KCNK1, ABHD17C, COL22A1, WDR64, KY, PHOX2B, POMGNT2, SLC4A1, IRS2, C10orf71, CCNY, UBTD1, DZIP1, CD6
Column: pone.0173723.s006.xlsx-F_AML_A_Granulocyte-Gene_1
Caption: **S5 Table**  dLOCKs.This file contains ten tables labeled A–J.(XLSX)  Click here for additional data file

Genes (515): TMEM273, LDAF1, OCSTAMP, TCL1B, FGGY, PLPP1, PCYT1B, CDH3, NDUFC2-KCTD14, PLAAT4, TLK2, RASGRF1, TMEM254, RTP3, LAX1, TSPAN7, SLA, LYVE1, OLIG2, ALMS1, CD40LG, DYDC1, RTL8A, CAPN3, ALG14, SIRPB1, ITGB6, CHMP4B, CLTRN, OR4D10, FAH, NRN1, KRT71, KCNAB1, HTR3C, BLOC1S6, CCR8, CHST5, TREML2, CYP27C1, TMEM14B, OR2AE1, TMEM69, NHSL1, B3GNT2, GINM1, KCNE4, BPIFA3, DPP4, INHBA, C8B, DNA2, MRPS28, TANC1, DCAF5, TENT5C, GMDS, LDHC, LAMTOR1, ACOT9, LAMC1, BRINP1, SLC25A24, RTF1, SMPD2, ELMO1, TTN, CAPN8, FCMR, TMPRSS3, PHKA2, GOSR1, SYT6, RUNDC3A, C3orf70, CD3G, SAMD8, ZFAT, ERG, GLB1, TMPRSS2, WDR93, ST3GAL5, XTBD1, CCDC138, PLXNA4, FADD, LY9, EID1, MYBPHL, KCNJ6, TIMELESS, TOGARAM2, HRH4, RETREG1, CLMN, ZNF436, VNN1, GNGT2, IL38, C1orf185, CARMIL1, CFAP45, CCK, BEND5, PADI3, MRAS, PDZD8, CAPN14, DCUN1D3, SMIM14, SERPINB3, LRRC10, IRGC, L1TD1, PCED1B, KCNS2, SLC6A11, CEBPD, MICAL2, SP140, AKR1B15, TMEM35A, SERPINA10, CALML5, TENM4, MYZAP, KCNJ15, RBMX, MALT1, CCDC33, NRXN2, SCML1, MAB21L3, EMP1, WWC2, ELP1, MYO3B, MTMR1, APOH, EXPH5, KIF9, RAP1GDS1, AGAP6, GAD2, MEAK7, ADRA1B, RASGRF2, CTPS2, THUMPD3, POFUT1, VTI1A, YIPF4, AGFG1, SYNE2, KDM7A, USP28, CDK15, POLR3A, PM20D1, ADGRF5, MSRB2, CRHR2, RBL1, CEMIP, FBXO21, NFU1, ABCC8, JAZF1, RNFT2, METTL24, STMN1, RPS24, BTN3A1, DUSP18, XRCC2, BNIP3L, KCNK13, RNASE12, VWA2, TOPBP1, ERMP1, CD58, DDI1, TRIM16, LCLAT1, CLRN1, RFPL2, GGT7, CDK7, MCM9, C5orf52, MBD1, ERCC6, EDDM3B, ALDOB, RASSF4, BORCS7, ST6GALNAC3, ADORA3, TIPARP, AOAH, SPINK8, CBY1, DTL, ASAP1, PROKR2, NXNL2, LACRT, PALM2AKAP2, CCL21, ADIG, GDPD4, ABCC4, BLID, TVP23A, VAPB, SMIM35, ANKRD13C, PKDCC, SLC22A14, MPZL1, CFAP52, SIAH3, CNN3, CCNJL, GALNT18, MKX, FAM185A, C8orf44-SGK3, UPF2, ACOT2, NEFH, FSAF1, SEC22A, FAM228B, PRG3, BBX, PTHLH, ETS1, KIAA0319, MEP1A, GJA10, CFAP57, TNFAIP3, ALKBH3, RAB39A, MREG, ZMPSTE24, SLC46A1, THBS1, NPFFR1, CGN, C15orf40, GSAP, RIN2, MARVELD2, CLPS, CCR1, PUM3, OR52M1, LDLRAD3, FABP1, RGCC, PBX3, CRACR2A, CIT, CYP19A1, ENO4, ST6GAL1, IL10RB, THY1, TTC7B, PTPN5, DAZAP2, GARRE1, POPDC2, CFAP263, CYB5R5, EBNA1BP2, EPB41L4B, VIPAS39, NANOGNB, REG4, PDPR, CYP2B6, PON3, RPRML, SELP, CXorf66, DGAT2, ZBED11, KIF5C, KLHL40, INSYN1, FAM174B, MSRA, HSPA4, KCND3, SUSD1, CHRNA9, IRF2, KLHL38, SYN2, HHLA1, DAAM2, ENOX2, DGUOK, CLEC2L, CYYR1, SMG1, SLC12A8, HCAR1, HDAC4, ST7, SPACA1, STMND1, ZIC2, CELA3B, CEACAM7, GK3, ARTN, TAF13, CXCR4, CRH, CACNG8, RFTN1, SMOC1, SPINK2, RNF11, SCN10A, HSD17B2, FHIP1B, PRPS1, BDKRB2, PPP3R2, KCNE1, KCNK9, SLC22A5, DOCK5, C11orf91, ESR1, DRD3, RBP1, IL17RB, NTRK3, STAU2, NBPF20, CHAF1B, DCAF4, OR6T1, AADAT, WNK3, CCL5, TBL1X, CCL17, GALNT10, OR10A5, NUDT19, MTA3, SLIT1, KCNQ5, ST20-MTHFS, TAS2R4, FRMD6, BDP1, YPEL2, PRSS23, PNPLA1, NIPAL3, SLC19A3, RGL4, DUOX2, OR10H3, CASK, PEX5L, CHAD, OOSP1, KRTAP16-1, NHS, TYW1, E2F8, GJB6, CHP2, MAP3K13, RNASEL, GOT1L1, KRTAP1-3, RCN1, TPM2, MAGT1, NTSR2, OLFM4, GAN, TMEM132A, TTC13, ZNF512, S100Z, ATP6V1E2, SLC25A20, ROR1, LRRC1, GOLM1, PTPN11, STON1, CNKSR3, FLVCR2, SPZ1, MTHFD2, RTP1, DLG3, L3MBTL1, NEK11, ZNF860, TMEM106C, BAALC, XPNPEP2, CALU, CNBD2, CRYGA, SORCS3, KIN, PRKAG3, SLC25A33, ROPN1L, FKBP9, NOSTRIN, CCSAP, KCNK17, SND1, NPS, SFTPA1, MNX1, GPRC5A, ATG7, SLC2A9, TTC9, PRXL2C, HMSD, PRR23A, KCNIP1, EPHX4, ARMCX5, HMGA2, ANO10, FBXO40, ZNF827, KCNC1, AHSG, RNF135, POLE4, SPSB4, ALDH3A1, MT4, BCOR, MYH6, TMSB4X, KCNMA1, CD164, COG7, ASPRV1, LZTFL1, HNRNPCL3, NIM1K, TPST1, BHMT, CCDC69, CCL15, FILIP1L, LMAN2L, AQP1, USP50, SCMH1, MSMB, NDUFA8, CENPP, GPR25, PAPOLA, FAM131B, MSANTD3-TMEFF1, LDHAL6B, CZIB, COLQ, CLEC4A, BEND3, CACNA1E, SLC27A2, COL27A1, CETN1, RNF19A, GJB7, STX18, PPFIBP2, SP100, SLC71A2, SHISA9, SSTR4, JHY, RHBDL2, SACK1D, CTNNBL1, DPYSL3, CDH5, PITPNM2, FAM151A, IL6ST, DNTT, CEP20, FNBP1L, APBA1, SLC34A2, HSD17B7, CMSS1, AGBL2, FAM47E-STBD1
Column: pone.0173723.s006.xlsx-F_AML_A_Granulocyte-Gene_2
Caption: **S5 Table**  dLOCKs.This file contains ten tables labeled A–J.(XLSX)  Click here for additional data file

Genes (263): CD5, AFAP1L2, GTSF1L, MYH7, PLEKHA1, ZYX, MSH6, ANAPC4, ASCL1, ADAMTS9, DKK3, TMSB15A, FOXI1, FAM228A, SRGAP3, ATP9A, FCGR2B, NMS, VLDLR, ZNF503, MX1, ST8SIA2, RCVRN, LPP, SPIN1, KIAA1191, ANKRD2, OR4D5, MAPK13, CDH26, NGB, TUNAR, TSC22D1, SPC25, ACTR3B, CLCN4, KIF6, SPATA31F1, CHAT, VAX1, TMEM167B, APBB2, FICD, KSR2, ARHGEF39, TFF1, NCAM1, MEDAG, ZNF292, BPIFA1, KRTAP1-4, RDH10, PTPN3, KRT82, SP5, SMG9, TACR1, FETUB, PALM2AKAP2, SERPINB4, SGK1, DENR, FOLR1, CDYL2, IGSF22, LETM2, FAM135B, DRGX, PADI4, FAM9C, DAW1, DHRS4L2, GLUL, TTC12, SEMA6A, PLAAT2, C14orf132, SLC25A18, RNASE6, C21orf140, FUT8, SLC35F2, TAS2R5, SEPHS1, SASH3, CNTN4, SMAGP, HRK, BCL2A1, TRIM32, SEC22B, PKNOX2, CHRDL2, NMNAT3, EXOC4, ENC1, DTD1, CFAP58, FBXO32, ACOT4, LTBP1, MGAT5, STAT2, VKORC1L1, TRPM1, PRR23C, TLN2, KRT31, LHFPL5, BLVRA, TARM1, CDC14B, CCR2, STK36, STBD1, TICRR, CAP2, TRIM68, FAM124A, CD244, RWDD3, KCTD7, AP1S3, RUNX1, C10orf67, HRH1, SLC36A2, BCO1, TMPO, MAT1A, OR4D11, NFYA, PLA1A, AOPEP, MPHOSPH6, SLC7A9, GCKR, CLIP4, ACCS, LRFN2, CYP3A7, LYRM4, OMA1, TCEA3, CEACAM4, LYZL1, B4GALNT2, SERPINA11, GPR143, RPL27A, NHSL2, PON2, SLC22A13, ARFGEF3, ANKS4B, CFAP53, CALM1, IGSF3, LEFTY2, POLR3B, TEKT3, NET1, CCT6B, ENTREP1, ATP2B2, CBY2, CRYBB2, AMBP, ZNF366, NDUFA9, SLC13A4, OLFML1, SLC7A2, GARIN1A, OLIG1, OR56B4, TRIM71, REPS2, IL12B, KIF15, SEC31A, ANKRD66, KHDC1, ESRRB, OSBP2, CLEC4C, ALG8, MAP6, RTL8C, HEY1, CMSS1, RBMX2, SLC17A1, EDAR, MSANTD3, ATP1A1, MOBP, LRRC2, POLR1A, BCLAF3, CCDC13, SLC35B3, BACE1, RARS1, RNASE9, EZR, CCL16, CPPED1, KLRG2, POLA1, USP4, CFDP1, IL10, PITX1, ZYG11B, CD93, S100P, C11orf65, SENP1, DUOXA1, XKRX, KBTBD2, MRPS11, PCOLCE2, MARVELD3, OC90, PCNX2, LPIN1, HS1BP3, BLNK, AGBL4, SLC22A11, BEAN1, CPEB1, TBX19, CTXND1, MICOS10-NBL1, LATS1, SCNN1B, VIPR1, CES5A, BTBD8, RPH3A, CAPN9, OTOG, KRT73, CAPN13, CCDC185, CDC20, CRYGB, PRG2, TMED8, IL37, SLC5A4, BEND2, OR10A4, RGMA, TIGIT, VCP, LRATD1, PWWP2A, TOMM22, CPT2
Column: pone.0173723.s006.xlsx-F_AML_A_Granulocyte-Gene_3
Caption: **S5 Table**  dLOCKs.This file contains ten tables labeled A–J.(XLSX)  Click here for additional data file

Genes (127): FANCC, PADI6, IHO1, FYB2, HOXC4, CATSPER3, KIAA1143, CRYBB3, HEBP1, ANKRD34B, CYP2A7, SLC18A3, CRIPTO, SLC22A1, SCD5, PDGFRL, C10orf62, KRTAP1-5, ATMIN, KIF12, URGCP, EEF1E1, GPRASP3, PAX6, ZFP90, EI24, OR6M1, KIF4A, MOCS1, MTRES1, OAS3, CELA3A, SPATA6, HEATR9, SPATA31H1, SIT1, FAM47E, TOX2, PDCL3, PIN4, ARMC12, ZBTB20, PNP, CCR3, PLIN1, MRFAP1L1, FOLR2, NOX1, NANOG, HOXC10, BTN1A1, XDH, KHDC3L, C1orf198, CHI3L2, KRT72, SERPINA4, ASAP3, UCMA, DAPL1, COX17, ITLN1, DENND2B, AOPEP, TREML1, ZNF648, IGFBPL1, KCNIP1, DET1, RBM47, PHLPP2, ERICH2, TSPAN33, GPR119, EIPR1, AP4B1, INMT, MAK, FCGR3A, TSPO2, SERPINB7, IL11RA, PRR23B, G6PC2, ACMSD, TLR5, ACOT1, MTPN, ZSCAN25, BTBD16, PAH, NRIP3, TRIM42, SUN5, CCL18, CRYGC, PPEF1, WDFY4, P4HA2, OR52I2, SUGCT, MICOS10, DYDC2, TERB2, SLAMF8, OR2D2, KCNQ3, OR52W1, KCNV2, XYLB, KRTAP17-1, CHST6, OR10H1, FAM89A, ELOVL1, IL20, IL36A, SETSIP, SCGN, LEFTY1, SLC25A38, DNAJB5, KRT84, TAS2R3, TFF2, GLP2R, SYNE3
Column: pone.0173723.s006.xlsx-F_AML_A_Granulocyte-Gene_4
Caption: **S5 Table**  dLOCKs.This file contains ten tables labeled A–J.(XLSX)  Click here for additional data file

Genes (82): SLAMF7, KRTAP4-8, OSBP, NMI, KRT6B, BPIFB3, RARS1, TLR7, SRD5A2, CYP2A6, OR2D3, CHST4, FOLR3, STK33, TFF3, DAB1, GAS7, ATP2B4, NGDN, SLC35B4, VSTM4, CCR5, CCL27, UBE2D4, H2BC1, EXOSC7, PIGR, GPCPD1, OGDHL, PRSS37, GRAMD1B, CRYGD, ATE1, CFAP276, OR10H5, SERP2, KRT33A, CNGA4, C3orf62, DUSP11, PPP2R2C, SERPINA5, CGAS, C16orf46, OR52I1, SRPK1, CCDC3, DCLRE1B, TIE1, GCM2, CLSTN2, FBP1, ELP4, TMEM71, RS1, C9orf152, FCGR2C, KIRREL3, THRSP, HOXC13, POU5F1B, FOXL2NB, TRMT2B, SYT15, GPRASP2, IL1A, EXOG, CHIA, CDRT4, DHRS3, SIPA1L2, MYBL2, SYNE3, SLC22A2, CYP3A4, C10orf67, TAGLN2, VSTM1, ARV1, ANKRD34C, TREM1, KRT79
Column: pone.0173723.s006.xlsx-F_AML_A_Granulocyte-Gene_5
Caption: **S5 Table**  dLOCKs.This file contains ten tables labeled A–J.(XLSX)  Click here for additional data file

Genes (49): BPIFB2, AKR1B1, PTPN3, KRTAP2-3, HOXC12, ZSWIM7, DPPA5, MCM10, OR51E2, CYP2B6, C10orf53, IL1B, CCDC180, PRPS2, LTF, SLC22A3, C11orf42, FBP2, TRIM67, TMEM42, KLHDC8B, MRFAP1, SERPINA6, SLIT3, FCGR3B, TREML4, C12orf42, PLAC1, CCL4, ARNT2, FCRL6, ARMCX5-GPRASP2, KRT32, OR5A1, H2AC1, OR6X1, ECHDC2, CACNG6, IL24, CYP3A5, GCSH, OR9A4, TRIM66, KRT6C, OR6A2, MPL, CYP4F8, EFR3A, KRT78
Column: pone.0173723.s006.xlsx-F_AML_A_Granulocyte-Unnamed_24
Caption: **S5 Table**  dLOCKs.This file contains ten tables labeled A–J.(XLSX)  Click here for additional data file

Paper: PMC5354391 (part 6 of 19)
